Gene lists read by software from the paper's tables and supplementary files (Rummagene). Names were converted to human gene symbols, whatever the organism studied; row order is not kept.

Genes (22): NCAM1 CD4 CX3CR1 CD163 FCGR1A LAMP1 IL3RA FUT4 THBD CD80 CD34 CD38 CD86 SIGLEC1 CD19 CD274 CD40 MRC1 CD14 CD33 PTPRC CXCR5
Column: JEM_20190673_TableS2.docx-0-Antibody
Caption: antibodies were purchased from Fluidigm. Antibody, metal conjugate, and clone information is available in **Table S2**  lists reagents and antibodies used in human studies  Click here for additional data file

Paper: PMC7398166
